Paper: PMC12339377 (part 1 of 5)
Source: Rummagene, which extracts columns of genes from supplementary tables. Genes are given as human symbols even where the study used another organism, and not in the table's order.

Column: 41587_2024_2403_MOESM1_ESM.pdf-5-500; 41587_2024_2403_MOESM1_ESM.pdf-5-500_1; 41587_2024_2403_MOESM1_ESM.pdf-5-Unnamed_7
Genes (20): PRF1, KLRD1, CD3D, MS4A1, BANK1, CD3E, PPBP, NCOR2, RGS18, NKG7, CD79A, GNG11, GNLY, CD3G, GZMB, CD8A, NRGN, CD247, CD8B, PF4

Column: 41587_2024_2403_MOESM1_ESM.pdf-6-CD4; 41587_2024_2403_MOESM1_ESM.pdf-6-CD4_1; 41587_2024_2403_MOESM1_ESM.pdf-6-CD4_2
Genes (7): FCN1, IL7R, LTB, CTSS, LYZ, S100A9, PSAP

Column: 41587_2024_2403_MOESM3_ESM.xlsx-TableS1_PDAC_CS_ligands-Table_S1_PDAC_organoid_compressed_screen_ligand_library
Genes (64): FGF13, CD40LG, FGF7, C5, TSLP, RSPO3, THBS1, CCL5, FGF10, PF4, IL17A, APOA1, IL33, VEGFA, GDF15, NRG1, APOE, IL6, WNT3A, CCL11, CXCL12, TNFSF10, APP, CSF2, IL15, BDNF, EPO, RARRES2, HGF, IL1A, LGALS9, SEMA4D, LPA, IL22, IL10, SERPING1, EGF, FN1, IFNA2, FASLG, CSF1, CCL3, AREG, ADIPOQ, IL13, NAMPT, FGF1, TNFSF11, WNT7A, INHBB, OSM, SPP1, TGFB1, IGF1, BMP4, TGFB3, IL1B, FGF2, IFNG, CADM1, TNF, IL4, CCL2, IL7

Column: 41587_2024_2403_MOESM3_ESM.xlsx-TableS3_PDAC_CS_GEPs-Unnamed_1
Genes (188): DHFR, EXOC4, CACNB4, SPOCK1, THSD7A, NR1H4, NLRC4, SIMC1, IL19, MAML2, ITLN1, SEMA3D, IMMP2L, ERBB4, FRMD5, MT-CO2, CYP3A5, LRRC8C, PPP1R9A, EFNA5, GNGT1, CLEC19A, PCDH7, BCL2, ANKRD36C, ARHGAP26, ST18, CD55, IHO1, MCTP2, SBF2, VPS13B, PNPLA7, MT-ND4, COL24A1, SLC25A21, ADCY5, ADAM29, CAMKMT, SHANK2, FHIT, POU6F2, PRKCA, RAD51B, CBLB, TNIP3, MT-ND5, CP, CHODL, KIF6, CNTN5, NAMPT, IL1RAPL2, EDA, CCSER1, FRMD4A, DPH6, GDAP1L1, TMC5, PDE4B, AGAP1, CELA3A, GRAP2, BABAM2, MYBPC2, CARD18, HDAC9, LRBA, GLIS3, GULP1, ANKRD55, NEBL, ABCA13, GMDS, RGS6, MYRFL, ZNF235, PRODH2, HS3ST1, TRAPPC9, NBEA, BTBD8, COL5A3, SMYD3, PNCK, XIRP2, C4BPA, KCND2, WWOX, MT-ND3, ADAMTS6, MACROD2, PCED1B, PTK2, TANC2, CYP1B1, SCFD2, FCGBP, ZNF341, PRH1, PLCXD2, EML1, PRKCE, ZBTB20, NOS1AP, DPYD, SLC4A8, ARMC3, MEIS2, WDR7, MPP4, TBC1D5, SYT1, NAALADL2, KIAA0825, UPP2, CD96, DLG2, ST8SIA6, MT-ND2, CLEC3A, NOTCH4, SLC28A1, ZEB1, MECOM, PLCB1, CADPS2, ETV6, BCAS3, RUNX1, MAML3, PRKG2, NOX3, HIVEP3, LIPJ, EXT1, SAMD12, DISC1, MAGI2, MT-ND1, ST3GAL3, MT-CYB, MT-CO1, CFAP161, AHR, MYO3B, FAAH2, MBD5, ITGB3, RANBP17, ROBO2, RIPOR2, USHBP1, YIPF7, PAM, CDC20B, DPP6, GRIP2, KIAA1614, MICOS10, MYO1E, CFTR, FBXL20, KNDC1, RFX8, NHSL1, RASAL2, ZNF93, NXPH1, KLRG1, NRG2, ITIH5, IMPG2, RAPGEF5, FNDC3B, SIK3, SNTB1, SLC26A4, SYNE2, ZSWIM5, RABGAP1L, GAD2, MAGI1, TCF12, STS, GPHN, ASAH2, EXOC6B

Column: 41587_2024_2403_MOESM3_ESM.xlsx-TableS3_PDAC_CS_GEPs-Unnamed_2
Genes (136): CORO2B, PCDH11Y, LRRC8C, DUSP15, CLEC5A, GRM7, PDZRN3, FAM107A, ARHGAP15, ANOS1, UNC13C, HHIP, NPAS1, GRIP1, ADGRB3, GPR160, PTCHD1, EPHA6, WDR70, STAC, TERB1, GPM6A, FADS3, KCNB1, EXD1, SEPTIN1, CDH4, ELAVL2, SLC26A3, PTPRD, REDIC1, CYP7B1, GRIN2B, SCNN1G, CNGB3, GABBR2, CLNK, RBFOX1, ABCG5, CFAP299, CENPP, ANKFN1, CDH12, NTN1, TENM2, PTK2, GALNT15, GSG1, CDH18, TMEM266, DNAH9, NR1H4, EXTL3, IZUMO2, POTEH, TNNI3K, AGBL3, DMD, SLC12A1, CDHR2, CHST11, ZNF385D, GRIN2A, ZFPM2, FAM151A, EYA1, HS3ST3A1, MEIOB, CACNB2, CNTNAP3C, LRRC4C, MYLK3, ADCY2, ABCG1, LRRC3B, ROBO1, TMEM229B, FAM13A, NCAM2, ZNF730, ATCAY, FAM133A, CEACAM19, TOX2, LRP1B, PLXNA2, RNFT2, DOK6, NLGN4X, NLGN4Y, POTEG, APOD, MALRD1, CUX2, SETBP1, TRPM6, TEX11, LAMB4, NCALD, CNTNAP2, PLAC1, CACNA1A, CDH7, DYDC1, RIPOR2, C6, GPR85, TULP2, NGF, GRID2, GOLGA1, TNRC6A, CROCC, ZFY, RAB3C, SEC14L5, LPAR4, EBF3, ALPK2, CDH13, ZNF439, CTNNA2, WWP2, WWOX, CNKSR2, LMOD3, CSMD1, CREBRF, FAM25G, EBF1, LTBP1, LIMCH1, AKAP6, ABCB1, RFX2, PGBD5

Column: 41587_2024_2403_MOESM3_ESM.xlsx-TableS3_PDAC_CS_GEPs-Unnamed_3
Genes (183): BIN2, LDLRAD4, ADGRV1, CSMD2, FBXL13, MYO18B, SLC24A3, ANKRD55, BASP1, CLEC17A, TMEM108, CMKLR2, C16orf78, COLEC12, ASIC2, GABRB3, ALDH1A2, GALNT17, SDK2, DLG2, FADS6, CEACAM21, TMEM178B, SPMIP3, EYA2, MAPT, ADAMTS12, FBXL7, TVP23A, HECW1, SPTBN4, SAMD3, VAV3, GUCY2C, SNTG1, MYO3B, PIEZO2, SYT16, CNTNAP2, SUN3, RYR1, GRID1, DRC11, GALNTL5, MMP16, CPXM2, FKBP6, SIGLEC1, KIRREL3, FRMD4A, NPHS1, ERC2, SMIM31, RXFP1, AK8, ADAMTS16, GSG1L, LMX1A, GPC6, SPART, HS6ST3, TNS1, MTUS2, SRL, MYO16, PPM1E, SLC24A4, MUC7, RIMBP2, NRG1, VWC2, EGFLAM, SYT2, KCNN3, ABTB3, OR8A1, CDYL2, PTPRT, C6orf58, PLB1, MCC, EXOC3L2, RIMS2, HS3ST4, DLGAP2, ACAN, CHRDL1, DOCK3, LRRC7, ENOX1, PKD1L1, PRKCB, XKR6, FBN3, SORCS1, PHACTR1, NCKAP5, PAMR1, NALCN, ZAN, BBS9, RAPGEF4, ZFR2, CNGB1, CACNA1C, GPC3, GPR55, WSCD2, GMNC, ADCY8, CPNE4, KCND3, CACNG3, SLIT3, KCNK10, DAAM2, RGS20, PDZD2, RGS7, ESR2, DRAXIN, SDK1, JPH2, SUGCT, CDH5, CD247, PLPP7, CCDC196, DPP6, KCNK2, PLXDC2, NRXN2, SGCZ, PAX7, NEGR1, CACNA1E, AGBL1, ARMH1, SH3GL3, SLC22A6, ADAMTSL3, SPMIP2, PLET1, COL23A1, APBA2, COL4A1, CPAMD8, C16orf96, SHANK1, LARGE1, CROCC2, CDH13, PDZRN4, GDAP1L1, RHOJ, TENM4, MUC12, DMRT1, CFAP70, OPCML, GRIA1, SYN3, MEI1, VSTM1, MARCHF4, TTN, TTC7B, NPSR1, PLA2G4E, CDH12, GIMAP8, EPCIP, ZNF679, CSMD3, CDH22, PDE6A, GRIK2, CALN1, DMD, NSG2, KAZN, TSBP1, GABRA5

Column: 41587_2024_2403_MOESM3_ESM.xlsx-TableS3_PDAC_CS_GEPs-Unnamed_4
Genes (339): CARMIL1, DNAH7, MT-ND3, PLCB1, SCAPER, IFT88, MAGI1, PRKCE, PAM, FNDC3B, MT-ND1, NAV1, CNTN5, TCF7L2, GOLGA1, ZNF713, NAMPT, MAP1B, EXOC4, STOX2, WWOX, ATOH8, PCLO, KRT19, MECOM, SQSTM1, GOLGA4, WDR7, FTL, BBS9, DCC, PCED1B, ANKRD11, FUT9, MT-CYB, CDIN1, CADPS2, SLC5A12, TMC5, OSBPL10, DUSP6, RPL31, WWP2, IGSF1, CMYA5, RPS13, CTTNBP2, CBLB, HIP1, THBS1, HMGA2, SLC8A1, COL4A5, TLN2, MT-CO3, ARMC2, EXTL3, SHANK2, SLC13A3, MAPK10, ZC3HAV1, ERRFI1, PTPRR, POU6F2, TXNIP, DCDC2, MT-ND4L, TANC2, DTNB, RPS3, ADGRL2, RAD21, ANKFN1, ABCA12, JMJD1C, MACROD2, HMGN5, TEX11, ANKRD30BL, HSPD1, GLIS3, RPS4X, ZSWIM5, CHRNA7, SCFD2, CROCC, IQCH, RASAL2, FBXL20, CRACD, DPH6, RPLP0, TRPS1, EBF1, EPHA4, RPS23, FAF1, PDE4B, MT-ND5, TRPC1, CDK6, SNED1, PIK3C2G, EFNA5, ZNF407, GOLGB1, ZNF43, MAML3, RNFT2, SOX5, ADAMTS14, CFTR, ZNF516, ETV6, NOS1AP, CEMIP, BABAM2, RANBP17, SMYD3, ANTXR2, DPYD, EIF5B, RPS15A, TIAM2, CYP1B1, SOX6, CD44, CD74, PLCL1, KIAA0825, DUSP4, MYBPC1, TCIM, BTBD8, MYO5A, SNX29, TANGO6, PTMA, MT-ND2, FRYL, FBXL13, LRBA, DST, BCAS3, OSBP2, FRMD5, RAPGEF5, ANXA2, GPHN, WFDC2, TTC28, ZNF618, AKAP9, JUN, CARD18, FMN1, SEMA3A, CGNL1, CBR3, WDR70, THRB, ASPM, SLCO6A1, CANX, SBF2, AHR, RGS7, FAAH2, PTK2, EXOC6B, PTPRM, AGAP1, RPS6, RABGAP1L, H1-2, POLA1, HSP90AB1, PITPNC1, IL15, CCSER1, DOCK4, NUCLEOLIN, MCTP2, SLK, CHRM3, RERE, PRH1, RPS14, RBM4B, TPRG1, RPL27A, PPP1R9A, CHST11, IKZF2, GMDS, CP, RGS6, HLA-DMB, FTH1, PTPRK, TRAPPC9, ASPH, UMAD1, MUC5B, UTRN, SAMD12, SOS2, MYO1D, PBX3, SH3KBP1, SYNE2, RPL13A, MEOX1, ST3GAL3, ANXA1, RPL13, NR6A1, DNM3, LARGE1, AUTS2, ZFHX3, PRIM2, HDAC9, IMMP2L, NBEA, PRELID2, RPL4, SIK3, MACC1, FHIT, CREBRF, PCDH7, SYT1, DHFR, RASGEF1B, ST3GAL1, SPAG17, RPL23, SOX4, HSP90B1, VPS13B, MYO1E, PPARG, HDX, FHOD3, SH3RF3, MEIS2, MT-ATP8, ZNF235, EPHA7, TNRC6A, EXT1, KIAA1328, CFAP251, MT-CO2, GULP1, GPR39, TXNRD1, GREB1L, EHBP1, CTSC, PCCA, IFIH1, GABRG2, FAM13A, PRIM1, SLC12A2, PRKCA, APBB2, MT-ATP6, ROCK2, IL1RAPL1, CALM1, H1-0, RUNX1, KCNH8, MT-ND4, PHLDA1, DSE, HIVEP3, KLF12, MGAM2, GNGT1, EPHB1, TSHZ2, PBX1, TCF12, RAD51B, GALNT15, CEACAM1, ZBTB20, PDE4D, SORBS2, CALD1, MBD5, SNTB1, ARHGAP26, SLC7A11, DIAPH2, GABRB2, NXPH1, LCN2, ITPRID2, CADM2, MT-CO1, CENPF, ADGRL3, ACTB, OPHN1, LDLRAD3, ID1, NAALADL2, HSP90AA1, ATRX, NUCKS1, DGKH, ID2, KYNU, TBC1D5, MAML2, SAT1, KTN1, MSR1, COG5, PIK3R3, BTBD9, SPTLC3, RORA, CAMKMT, DCBLD2, TPT1, INPP4B, DENND1A, KDM4D, RPL37A, FANCC, EDA, PMFBP1, CFAP161

Column: 41587_2024_2403_MOESM3_ESM.xlsx-TableS3_PDAC_CS_GEPs-Unnamed_5
Genes (165): CYP3A5, MGAM2, CP, EMP1, IFT88, HSP90B1, MT-ATP8, SLC12A2, MUC5AC, TXNIP, SLK, PTPRM, AZGP1, CEACAM1, TNRC6A, MT-ND4L, RAPGEF5, MMP7, SYNE2, LMO7, HSP90AB1, CDK6, ANKRD36C, SEMA3A, PRELID2, KRT19, PTPRN2, TNIK, INPP4B, FRYL, BMP4, ST3GAL1, ANTXR2, LAMA3, DIAPH2, MUC5B, PRKCA, SPINK1, PPP1R9A, MAGI1, MACC1, TRPS1, S100A11, TSPAN8, CD44, TMC5, DUSP6, DHRS9, TMSB4X, ITPRID2, SERPINA3, SH3KBP1, EXOC4, ITGA2, RGS2, ANXA10, HSPD1, FAF1, ROCK2, TMSB10, NUCLEOLIN, EHBP1, PHLDA1, LANCL3, LYZ, ERRFI1, HIVEP3, CD55, MT-CO2, PDE4D, FGG, SERPINA1, DGKH, RPL4, CALM2, TPT1, RABGAP1L, TCF7L2, CTSE, TCF12, DHFR, TGFBR3, MT-ND5, GOLGB1, CALM1, PITPNC1, H1-0, B2M, MT-CO1, MEIS2, DCBLD2, CFTR, MT-ATP6, THRB, S100A10, PTPRK, DMBT1, CEACAM6, MT-CO3, IER3, ARHGAP26, S100P, CARMIL1, GCNT3, DST, NRCAM, MYBPC1, OSBPL10, ACTB, GOLGA4, EPHA7, PPIA, FRMD5, AHR, FMN1, HS3ST1, CHST11, CBLB, JMJD1C, PRICKLE1, RASAL2, SBF2, ZBTB20, MECOM, PIK3C2G, SAT1, STS, RPLP0, IGSF1, ATRX, CCDC85A, S100A6, KTN1, ANKRD11, TM4SF4, RPS14, ANXA2, CANX, CEACAM5, CEMIP, PCDH7, MT-CYB, FGB, FAR2, PCED1B, PLXNA2, MYO1E, MAML2, PTPRR, SAMD12, FNDC3B, RHOBTB1, GMDS, KRT20, MT-ND4, JUN, CCSER1, RPS3, SLC7A11, ASPH, MYO1D, HSPA5, IFI27, PTK2, EXT1

Column: 41587_2024_2403_MOESM3_ESM.xlsx-TableS3_PDAC_CS_GEPs-Unnamed_6
Genes (130): JUN, WFDC2, SLK, S100A11, NUCLEOLIN, COX7B, STS, SLC12A2, CYP1B1, MUC5B, ASPH, HS3ST1, CD55, MMP1, THBS1, RPS14, CD44, CP, ANXA1, EXTL3, PIGR, SYNE2, ANXA2, SOX4, MT-ND3, C4BPA, CTSC, SAT1, HSPA5, MT-ND5, SAMD12, TNIP3, RPLP0, SERPINB3, HSP90AB1, MT-CO2, ID1, CALD1, TXNIP, TRPS1, ANKRD36C, FTL, RPL27A, MT-ND2, S100P, PTK2, S100A4, TCF7L2, MT-ND1, SQSTM1, P2RY6, CDH26, SUCNR1, PPP1R9A, CALM1, TCN1, MT-CO3, CD74, SNED1, GPR160, GULP1, MT-ATP8, SLC7A11, ROCK2, MECOM, TMSB4X, PCDH7, KRT20, HPGD, B2M, S100A6, MT-ND4, HSPA8, IL19, EFNA5, FCGBP, PPIA, GOLGA4, PAM, TNIK, WIPF3, PTHLH, GOLGB1, TXNRD1, PMCH, DLC1, TPT1, EIF5B, SELL, DUSP4, CALM2, CSMD1, HSP90B1, DST, TMSB10, PIK3R3, DUSP6, RPS3, NAMPT, SERPINB4, KRT19, LCN2, ACTB, GCNT3, DHFR, TMC5, ITPRID2, SLC26A4, SUSD2, HLA-DMB, MT-CYB, MT-CO1, ETV6, PHLDA1, SYT1, ERRFI1, HSPD1, MT-ATP6, KTN1, SLC15A1, TCIM, MT-ND4L, AKAP9, ANTXR2, PPARG, PPP1R16B, MINAR1, FTH1, SOS2, CANX

Column: 41587_2024_2403_MOESM3_ESM.xlsx-TableS3_PDAC_CS_GEPs-Unnamed_7
Genes (100): ASPH, HSP90AB1, RPS18, KCNT2, RPS14, DHRS9, ANKRD11, TXNIP, RPS16, RPL34, DST, CALCRL, GOLGA4, RPL13A, TFF2, AREG, CANX, MAP1B, SQSTM1, GULP1, SKAP1, GDF15, RPLP0, TFF1, MMP7, RPL13, LCN2, SNTB1, NIBAN1, CD74, COG5, FTH1, GSDMA, RPS6, RPL31, TANC2, RPS23, NHSL1, IER3, FAAH2, RPL37, SERPINA1, RPL37A, AZGP1, HSPA5, ST3GAL1, GMDS, SLC7A11, CLIP3, RPS17, UST, DEFB1, EREG, RBM46, SLC2A9, S100P, ANTXR2, BIRC3, MT-ND4, RPS12, SPINK1, TMC5, RPS8, HSPA8, COX7B, MT-ND5, ERRFI1, TXNRD1, HSP90B1, MUC5AC, KLK6, RPL26, ANKFN1, FTL, PRSS1, NAMPT, RPS13, B2M, HSPD1, RPL27, GOLGB1, IGFBP1, ST6GALNAC3, DCBLD2, NEBL, TPT1, MT-CO1, ALDH1L2, AGAP1, PRKG2, MT-ND2, CALM2, ACTB, CLGN, TCIM, SH3KBP1, RPL4, MT-ND1, RPS4X, PRSS2

Column: 41587_2024_2403_MOESM3_ESM.xlsx-TableS3_PDAC_CS_GEPs-Unnamed_8
Genes (152): XAF1, RPS29, CSGALNACT1, TMSB10, CANX, SNED1, CDK6, PTGS2, AKAP9, FNDC3B, GLIS3, MT-CO3, CXCL8, RPL37, MACC1, SAT1, CADPS2, SAMD9L, CMPK2, ST3GAL1, CYP3A5, DMBT1, HPGD, TPT1, RPS13, PTMA, RPS4X, DHRS2, SQSTM1, FTL, CP, TCIM, S100A6, NBEA, IFI6, ABCA13, RPL30, S100A11, ETV6, SPINK1, MT-CO2, CD74, KYNU, MT-CO1, DIAPH2, LYZ, THSD7A, CTSC, MT-ND2, ANXA2, GULP1, TNF, WFDC2, GALNT15, TSPAN8, NFKBIA, MGAM2, GMDS, CXCL6, MT-ND1, TXNRD1, PPP1R9A, TMSB4X, IFI44L, RIGI, MUC5AC, SELL, AZGP1, PIK3R3, ACTB, MT-ND4L, CYP1B1, B2M, GCNT3, SERPINA3, MT-ND5, FTH1, CALM1, CCDC85A, RPL13A, MT-ATP6, GOLGA4, HS3ST1, CXCL5, S100A9, PRIM1, STS, AHR, MX1, HDAC9, SERPINA1, IFI44, IL1RAPL2, RPL31, MYBPC1, MT-ND3, CXCL3, BIRC3, NYAP2, PIGR, MUC5B, SLC7A11, HSPA5, CCL20, SORBS2, MT-ND4, JUN, RPL34, C4BPA, TMC5, RPL27, ERRFI1, H1-0, FCGBP, IFI27, LCN2, TCN1, DOCK4, NAMPT, COX7B, EXT1, IGSF1, PPIA, CXCL2, CFTR, IFIH1, CTTNBP2, HLA-DMB, RPL27A, RABGAP1L, HSP90B1, RPS15A, MMP7, GOLGB1, H1-2, MT-CYB, TNIP3, ANKRD36C, MSR1, SLC12A2, RPS24, RPS25, GNGT1, CYP24A1, NRCAM, MT-ATP8, ARHGAP26, CXCL1, OAS2, RPS20, RPS8, SYNE2

Column: 41587_2024_2403_MOESM3_ESM.xlsx-TableS3_PDAC_CS_GEPs-Unnamed_9
Genes (197): NUCKS1, DKK1, RPL13A, CSMD1, RPL27, MT-ND1, RPL4, BMP4, CXCL1, RPS8, ZFHX3, SLC12A1, JUN, ASPH, TUBA1B, TBC1D5, CACNA2D3, GOLGB1, ATRX, RPS21, RPL26, S100A6, RGS2, MT-CO3, RPL27A, HSPA5, NTM, KPNA2, RPS14, EYS, H1-0, LYZ, RPL31, TAFA2, SLC7A11, IER3, RPL30, H1-2, RPLP1, RPS4X, RPS12, HSPD1, ANXA10, ID1, RPL13, EMP1, NRXN1, DPH6, BIRC3, TM4SF4, GRIN2A, KTN1, CTSC, PCDH7, TMSB4X, PCDH15, CNTN5, NFKBIA, CALM2, CTNNA3, CEMIP, RPS16, GPC5, CXCL3, KIF20B, LMO7, MT-ND4, RPL37, RGS1, DAB1, KYNU, TMSB10, ZNF730, CD74, ANXA2, AUTS2, DCC, HSPA8, RPS25, EIF5B, TPT1, CXCL8, BCAS3, AHR, KRT19, PLXNA4, FTH1, SOX4, MT-ND3, TUBB4B, LRRC4C, COX7B, CDK6, SH3KBP1, PTPRD, MRPS22, FHIT, HSP90AB1, IFI27, CD44, PCNA, HS3ST1, GOLGA4, KRT20, S100A4, RPL34, SLC26A3, ADAMTSL1, CYP1B1, S100A11, ROCK2, RPL37A, S100P, RPLP0, PTMA, TGFBI, KLK6, RPS20, DACH2, RPS17, B2M, DUT, IFI6, PDZD2, MT-ATP8, SEMA6D, RPS23, NTRK3, PCLAF, DUSP4, RAD21, RPS15A, RPS29, GNGT1, ID2, SLK, GSG1, MMP7, SLCO3A1, FAAH2, EXTL3, SMYD3, AKAP9, HSP90B1, H2AZ1, MT-ATP6, MYO1D, RPS19, ACTB, SMC4, PHLDA1, NUCLEOLIN, CEACAM6, TSPAN8, TCF7L2, HMGA2, CADM2, ANKRD11, RBP1, PMAIP1, CACNA1A, CAV1, HMGB2, IFT88, SAT1, S100A10, CDH18, SEMA3A, PPIA, PPARG, RBM4B, CALM1, HSP90AA1, CDK1, AREG, ANXA1, MT2A, COX18, MEIS2, RPS24, SERPINA1, CXCL2, MT-CYB, RPS18, RPL23, CEACAM5, MT-ND2, TCF12, RPS6, PHACTR3, DUSP6, MT-CO2, FTL, RPS13, KCNQ5, SCP2, RPS3

Column: 41587_2024_2403_MOESM3_ESM.xlsx-TableS3_PDAC_CS_GEPs-Unnamed_10
Genes (143): ANXA1, AGAP1, HSP90AA1, IMMP2L, FANCC, CTSC, FHOD3, IER3, KIF20B, LAMA3, RPL4, PHLDA1, HMGB2, TBC1D5, RPS3, HDAC9, THBS1, CDIN1, PCNA, ANKRD30BL, ROCK2, MKI67, DUT, ERRFI1, CTSE, ANLN, FAF1, CD44, CXCL6, PPIA, HSPD1, MT2A, FAM111B, TOP2A, RPL27, OSBPL10, KIF23, HIP1, SCAPER, RPS14, JMJD1C, PRIM1, HSPA8, RPS23, GPHN, DIAPH2, LMO7, H2AZ1, KNL1, CALD1, CEMIP, ANXA2, SYNE2, TUBA1B, CALM1, SEMA3A, TLN2, POLA1, CDK1, SLK, RPL37A, H1-5, IL1RAPL1, SMYD3, CANX, DKK1, CARD18, HSP90AB1, MMP7, TPX2, CADPS2, MYO1D, DST, FRYL, DHFR, H4C3, CALM2, EIF5B, RPS15A, PBX3, UMAD1, DPH6, PTMA, LRBA, POLQ, RPS17, DGKH, CXCL8, HSP90B1, PCLAF, PRIM2, ATAD2, ATRX, NDC80, FUT9, NUCLEOLIN, SMC4, EHBP1, CLSPN, RPS21, FAR2, HMGA2, RAD21, DCBLD2, RPL23, NAMPT, ACTB, UNC45B, RRM2, RPS4X, ASPH, RPS18, DLC1, TUBB4B, WWOX, WSCD1, CENPP, CRACD, NUCKS1, RPLP0, ITPRID2, RPS20, AHR, SCFD2, DUSP6, MT-CO1, PRKCA, TXNRD1, RASSF8, AUTS2, ST3GAL1, NRCAM, RANBP17, RPS6, GREB1L, HSPA5, CDK6, CCNA2, NUSAP1, THSD4, BCL2, HIVEP3, RPL31

Column: 41587_2024_2403_MOESM3_ESM.xlsx-TableS3_PDAC_CS_GEPs-Unnamed_11
Genes (119): PPIA, RGS2, ATAD2, CENPE, MEIS2, ADGRE5, SEMA3A, AGAP1, S100A10, DCBLD2, CALM2, POLQ, ROCK2, SQSTM1, CALM1, H1-5, KIF14, ANXA1, ITPRID2, CANX, TBC1D5, PIK3C2G, SMC4, ANLN, RASGRF1, AKAP9, MACC1, BMP4, DST, TUBA1B, NUCLEOLIN, KPNA2, TXNRD1, NUSAP1, LMOD3, TCF12, EXOC4, CEACAM6, HSPA8, ACTB, PHLDA1, KIF23, RPLP0, TIPE1, HSPD1, TUBB4B, OTUD7A, DLGAP5, HMGB2, ATRX, GOLGA4, HMMR, RPS6, SLK, ASPM, ANKRD11, CXCL5, SH3KBP1, RRM2, SOX4, PTMA, NDC80, TRPS1, CCNA2, ANXA10, RAD21, H2AZ1, TNRC6A, KTN1, STS, ASPH, ANXA2, PCDH7, CENPF, WWP2, ANTXR2, PTPRR, ARHGAP11B, HSPA5, HMGA2, PTK2, KYNU, TPX2, LYZ, EXT1, HSP90AB1, DUSP4, NUCKS1, DHRS2, SLC13A3, EXOC6B, GULP1, RNFT2, RPS3, KIF20B, RGS1, MKI67, CDK1, HSP90AA1, MECOM, SIK3, BIRC3, PRIM1, PRELID2, CENPP, H1-0, HSP90B1, KNL1, H4C3, NAMPT, TM4SF4, PMFBP1, TCF7L2, SGO2, SYNE2, PRR11, PCLAF, TOP2A, AHR

Column: 41587_2024_2403_MOESM3_ESM.xlsx-TableS3_PDAC_CS_GEPs-Unnamed_12
Genes (85): IFIH1, SIRPG, INSL6, BCO1, PMAIP1, B2M, ARHGAP26, ISG20, DDX60, ANGPT2, JAZF1, CTSE, DHRS2, DLGAP5, GPR78, PLXNA2, ITGA2, SYNE2, KCNQ4, MT-CO1, TTBK1, CYP1B1, IFI44, KYNU, ARSG, SH3KBP1, CH25H, STS, CCL5, CCN3, CEACAM1, IFIT1, MUC5AC, CXCL10, XAF1, ATAD2, LAMA3, PHLDA1, MX1, INHBA, RIGI, SLCO3A1, IFI27, NOS1AP, DHFR, PLAUR, NRG2, IFI6, ISG15, ZC3HAV1, OASL, ATRX, CRACD, COL22A1, SLC22A2, PITPNC1, CORIN, CALB1, CXCL11, AKAP12, ENPP6, SERPINE1, PCDH7, IFIT3, WDR93, NFKBIA, GIMAP5, RSAD2, IFIT2, ZNF135, CDK6, SCN3A, SAMD9L, HTR3B, IFI44L, RANBP3L, OAS2, SAMD9, CMPK2, TERB2, CADPS2, SHANK1, MBD5, HERC5, MAML3

Column: 41587_2024_2403_MOESM3_ESM.xlsx-TableS3_PDAC_CS_GEPs-Unnamed_13
Genes (126): ITGAX, TGFBI, PCP4, MT-CYB, PMEPA1, THBS1, ITPRID2, SLC8A1, PKIA, MSX1, PTHLH, MT-ATP8, MT-ND2, ATRX, DPYSL3, PTPRD, INPP4B, MYO5A, KCNJ16, ANPEP, DSE, GNGT1, AGAP1, SLK, MT-ND3, KTN1, ZEB1, CAV1, ZP2, SLCO3A1, KRT6A, MT-ND1, PHACTR3, GOLGB1, JAZF1, FIGN, SMOC1, SORBS1, TMPRSS15, SPOCK1, PLAUR, FTH1, H1-2, GPR153, TMSB4X, AXL, ANXA2, TSPAN7, FRMD5, COL5A2, RASAL2, BMP4, SOX4, KLK6, TMSB10, KRT19, TGFB2, DST, APCDD1L, BEGAIN, AUTS2, SH3KBP1, FHOD3, KHDRBS2, PLAT, ACTB, STAB2, S100A4, LDOC1, HSP90AA1, OTOA, EXTL3, PHLDA1, CALB2, S100A11, PRIM1, KCNAB1, ROCK2, TACR3, MAGI1, SHISA9, COL22A1, DCBLD2, LBH, GPR39, DUSP4, LAMA3, CALD1, MT-ND4, MT-ND5, EMP1, HTR4, BTBD9, RIMS2, ANXA1, PPIA, DISC1, RBP1, ITGA2, FRYL, IL11, SERPINA1, IER3, HMGA2, NTF4, HSP90AB1, EIF5B, ACAP1, S100A6, DLEU7, TCF7L2, S100A10, ADGRL3, DDX60, SH3GL2, PBX1, KLKB1, AKAP12, MT-ND4L, CALM2, NUCKS1, TGFB1, MAP1B, CHST11, GALNT15, SERPINE1

Column: 41587_2024_2403_MOESM3_ESM.xlsx-TableS3_PDAC_validation_GEPs-Unnamed_1
Genes (220): RALGAPA1, IGSF1, TRAPPC9, RUNX2, NF1, IGF2BP2, EPG5, CDKAL1, TNS3, KDM6A, NALF1, MKLN1, FMN1, ARHGEF38, KDM4C, PIBF1, DIS3L2, NFATC3, ZNF407, MACROD2, TBCK, EHBP1, SVIL, RBM6, VPS13C, SKAP1, ZFAND3, HIVEP3, UMAD1, TNIK, PTPRK, RAD51B, TCF7L2, SSH2, PLCG2, KMT2C, LRCH3, SMURF1, TMEM163, SH3D19, NR6A1, MGAM2, SLC28A3, PRELID2, TMCC1, TCF12, MBD5, AFDN, TBC1D8, PPP1R12B, SMOC2, ARHGAP26, NBEA, WDR7, SYNE2, COG5, FNDC3B, ARHGAP32, PRH1, TRIO, INTS6, MAML3, KCNH8, NSMCE2, RERE, STK3, PTK2, RUNX1, CARD18, ZBTB20, IMMP2L, FARS2, TANC2, PACS1, DYRK1A, MRTFA, PDSS2, VTI1A, PATJ, USP34, CLIP2, TNRC6B, ARHGAP6, CD96, GAREM1, CROCC, SMYD3, MECOM, NCOA2, ZCCHC7, ZNF609, RNGTT, AGAP1, PPP1R9A, GMDS, PEAK1, FHIP1A, OXR1, NHS, IKZF2, SPATA13, FGD4, ADAMTS6, EXT1, PCED1B, SH3RF1, TIAM2, METTL15, GPHN, CHRM3, SIPA1L3, SYT1, BTBD9, EXOC4, NXPH1, MSR1, MGAT5, BCAS3, NLRP1, ABCC3, STXBP5, PARD3, ZSWIM6, CFAP161, PRKCA, POU6F2, SOX5, HTT, TTLL5, DLG1, ARHGEF3, ATXN1, MAPK8, GLIS3, GAN, RAPGEF5, RPTOR, PLD1, PLCB1, CUX1, SNTB1, KANSL1, POLR2A, SCAF8, EXOC6B, CTNND1, SAMD12, RAPGEF2, DOCK9, CLEC16A, GAB2, SIPA1L1, SUPT3H, DPH6, HELZ, TBC1D32, EFNA5, RASA2, MAP2K5, FRMD5, TNRC6A, INPP4B, DST, CCSER1, NFAT5, TRPS1, OSBPL10, CHD2, LPP, GREB1L, DGKH, LRBA, DOCK5, MAGI1, ANKRD17, ARID1B, BIRC6, RASAL2, SRGAP1, MYO1E, BABAM2, PTPRB, MEIS2, AKAP13, RALGAPA2, FAF1, DIP2B, ARHGEF28, TMTC2, CBFA2T2, MED13L, KPNA6, MACF1, RABGAP1L, PDE4D, PRKCE, CBLB, HERC1, MAML2, GABRA3, ADAM32, DOP1A, SBF2, ANKRD36C, KATNIP, TMEM117, FRYL, CATSPERB, POGZ, SLC9A8, CARMIL1, TBC1D22A, JMJD1C, CAMKMT, PTBP2, ETV6, PDE4B, USP54, HLCS, VPS13B

Column: 41587_2024_2403_MOESM3_ESM.xlsx-TableS3_PDAC_validation_GEPs-Unnamed_2
Genes (136): CKAP2L, SNRPG, KIF23, CDCA2, RNFT2, APOLD1, HMGN2, DIAPH3, TUBB4B, ACTB, HSP90B1, CENPU, AURKA, H4C3, CDCA5, DHRS2, MKI67, UBE2C, ARHGAP11B, CEP128, CDC25C, H3-3B, FANCI, ZMYND8, PTMA, CENPE, WEE1, ANKRD11, HMGB2, MEIS2, PIF1, MELK, R3HDM1, ZFC3H1, CCDC138, CHD2, XRCC4, NDC80, STMN1, ASPH, DLG1, PPIA, LGR4, PMFBP1, CCNA2, FAM111A, ASPM, KIF20B, ADAMTS6, NASP, H2AZ1, HMMR, RGS9, MYBL2, CDK1, H1-0, TBC1D31, POU2F1, CIT, RSF1, DEPDC1, KIF14, TUBA1B, EHF, CCDC150, NUF2, TYMS, ARHGAP11A, KNL1, DEPDC1B, PHTF2, PRC1, POLQ, SMCHD1, SPC25, LRRC49, BRCA1, STRBP, TOP2A, RAD21, NUSAP1, ALPK1, PRR11, TIPE1, MNS1, SMC2, CALM2, CABYR, OTUD7A, NUCKS1, BLM, CCNB1, ACTG1, HMGA2, SCLT1, RGS2, LGALS1, KIF15, RRM2, CCDC18, CCDC77, ATAD2, REXO5, PTTG1, BIRC5, STIL, H1-3, PEG10, TUBB, HNRNPA2B1, ESCO2, DLGAP5, CENPF, UACA, KATNBL1, NCAPG, BUB1B, LRRC40, SGO2, ANLN, TICRR, SLCO3A1, KPNA2, SCG5, KIF4A, ORC6, PCLAF, SMC4, TPX2, UBE2T, BRCA2, TUBA1C, RDM1, STAG1, LIN9, SEMA3A

Column: 41587_2024_2403_MOESM3_ESM.xlsx-TableS3_PDAC_validation_GEPs-Unnamed_3
Genes (86): SLC26A3, CDH7, NFAM1, WWP2, EXTL3, WWOX, LRRC3B, ACSBG2, FAM133A, TEX11, IZUMO2, RNFT2, REDIC1, ZFPM2, GABBR2, CLNK, QPRT, HCK, TRPM6, CROCC, PLAC1, SEC14L5, ADCY2, HHIP, MEIOB, SLC26A4, CLEC5A, GALNT15, FAM107A, ABCB5, SLC12A1, ZNF385D, ABCC9, GPM6A, CUX2, GRIP1, DNAH2, TNRC6A, NPAS1, MELK, PCDH11Y, CDH13, PAPSS2, RFX2, KCNJ3, TMEM266, ZFY, STEAP1B, TULP2, ZNF665, RAB3C, LRP1B, RAPGEF6, NCALD, WDR70, RORA, SEPTIN1, ABCG1, RBFOX1, ABCB1, CSMD1, CEACAM19, FADS3, TOX2, ARHGAP15, CDH18, GRIN2A, GRID2, LRRC4C, GPR160, NLRX1, SVEP1, HYDIN, C6, EPHA6, LRRIQ4, TERB1, TMEM229B, ALK, DOK6, NLGN4Y, FAM13A, NCAM2, IL2RA, GPR85, PDZRN3

Column: 41587_2024_2403_MOESM3_ESM.xlsx-TableS3_PDAC_validation_GEPs-Unnamed_4
Genes (131): PPM1L, DCBLD2, DMC1, PDE3A, IFI44L, RTTN, SPAG9, NEK7, HERC5, ARAP2, JAZF1, RNF24, SYT1, HSPD1, IFI44, IFIT2, PIK3R3, DLGAP5, ID1, OAS2, HELLS, CDK6, CUX1, PTPRZ1, NFKBIA, TICRR, CCDC136, TIPARP, TRANK1, CEACAM1, ADCY7, SRPK2, CYP1B1, B4GALT5, SAMD9, ANKRD28, FAM117A, FGFR1, IFI27, SCAI, MAP4K4, SGO2, SLK, KYNU, DPYD, GLCCI1, ARHGEF38, SYNE2, SLCO3A1, FAM53B, OAS1, ZC3HAV1, IFIT3, CYP2C19, RPS6KC1, FGF2, ISG20, KMT2C, XAF1, RSAD2, PLAAT2, ITGB8, KTN1, WARS1, SERPINE1, CFB, TTC6, FAF1, CCN3, SLFN5, DIAPH3, ITGA2, CMPK2, APOL1, DUOX1, MAP3K14, NOCT, FRYL, POLA1, PLCG2, AGPAT4, RIGI, PPM1K, SLC2A13, LAMA3, CHRFAM7A, SCLT1, SEMA3A, MGAT5, ABCB5, MUC5AC, HIP1R, KDM6A, SAMD9L, DHX58, GOLGA4, FAM111A, MBNL1, IFI6, OASL, MX1, ARHGAP26, ZNF704, DDX60, PHLDA1, WEE1, IFIH1, AKAP12, CADPS2, APOL6, NOS1AP, NFKBIZ, ATRX, CLSPN, PCDH7, FRMD3, PMAIP1, NRG2, PLAUR, TENT5A, ORC6, PITPNC1, ATAD2, NCAPG, ASAP1, ISG15, SQOR, FER, STON2, LIFR, IFIT1

Column: 41587_2024_2403_MOESM3_ESM.xlsx-TableS3_PDAC_validation_GEPs-Unnamed_5
Genes (159): CPM, CTTNBP2, ARHGAP26, EHF, HLA-DMB, GPX2, DUOXA2, CXCL8, ACSL4, MT-CO3, CXCL5, ST3GAL4, CFB, NCCRP1, CYP24A1, HS3ST1, WFDC2, ANXA4, TM4SF4, RDH10, SLC28A3, C4BPA, AHCYL2, MUC5B, TNIP3, CXCL6, PDE8A, RNASE1, CXCL2, CSGALNACT1, LYZ, OPTN, BIRC3, SLC6A14, COXFA4, CERS6, CTSC, HIF1A, SLC39A11, BPIFB1, BACH1, RALGAPA2, CCL20, SLC40A1, MAP1LC3B, ZMYND8, CYCS, HYDIN, ERO1A, CA12, PIK3R3, CXCL3, HLA-A, STC1, SLPI, VMP1, COXFA4L3, IRAK3, MTUS1, SERF2, FMNL2, DRAM1, B4GALT5, LIMA1, SERPINA1, AZGP1, TNFAIP2, STT3B, SAT1, FAM3D, NCOA7, ST3GAL2, TGM2, IFI27, SERPINA3, ABCA12, LCN2, TCIM, OLFM4, CEACAM7, S100A6, CEACAM1, HLA-DRA, CYP3A5, SELENOM, HLA-DRB5, MAP3K8, NDUFA1, XAF1, PGK1, SLFN5, IL32, ANKRD36C, NFAM1, CD74, CXCL1, MMP7, DUOX2, TRIO, COX7B, CEACAM5, CTSB, ST3GAL5, INSR, KRT6B, BCAS1, MIF, CFTR, TCN1, APLP2, UQCRQ, NFKBIA, DMBT1, S100A4, ICAM1, IFI44L, DOC2B, TMSB4X, NDRG2, MT-CO2, TP53INP1, FNDC3B, PTGS2, NFKB1, NIN, CDK14, TNFAIP3, NAMPT, BST2, CP, PIGR, KYNU, ALDOB, NFKBIZ, RND1, SQOR, C3, PI3, RARRES1, S100A9, POU2F2, ZG16B, SLC12A2, DNAAF9, LDHA, FTH1, FCGBP, SQSTM1, PLEKHS1, TMSB10, IFI6, SMAD3, HDAC9, NBEA, MILR1, TSPAN3, DAPP1, TSPAN1, MYBPC1

Column: 41587_2024_2403_MOESM3_ESM.xlsx-TableS3_PDAC_validation_GEPs-Unnamed_6
Genes (213): MT-CO3, LGALS3, RPL6, RPL37A, STPG2, RPL30, NUCKS1, RPS6, MAP1LC3B, RACK1, MARCHF3, SLC26A3, EIF5, RPL4, CTSC, TSPAN8, STX8, IFRD1, STT3B, MYO1D, TACSTD2, RPL35, BMP4, FTL, DUSP6, SNRPG, SLC7A11, RPL11, RPS25, NSMCE2, RPL17, ATRX, SPINK1, SERPINB1, RPS23, PIBF1, S100P, RPL38, MT-ATP6, LSAMP, ID2, COXFA4, RPS18, ANXA2, HSP90B1, RPL27A, RPS15A, GPX2, RBBP8, PABPC1, RPLP2, ANKRD12, LYZ, CDK6, JUN, TSPAN3, RPS7, FAAH2, SKAP2, RPLP1, TMBIM1, UST, MIF, SH3D19, COMMD1, RPL18, SYNJ2, HSP90AB1, ANXA10, MT-ND3, CD44, SQSTM1, H2AZ1, TMC5, MTHFD2, RPLP0, AKAP9, MYL6, SPIDR, FAU, EIF5B, IER3, TTC3, RPL37, MT-CYB, RPS4X, GOLGA4, RPS17, PRRC2C, RPS11, MYL12A, PGK1, ACSBG2, RSF1, DPH6, PPIA, MALL, EIF3A, ANXA4, TUBB4B, LGALS4, RPL23, IL18, CTSB, DDIT3, SLCO1B3, TRIB3, RPL13, TOP1, ABCC3, HNRNPA2B1, RPL7, SERPINA1, DYNLT3, MT-ND1, DUT, EIF1, HMGN2, FOXN3, EXTL3, SNRPD2, TPT1, ANKRD11, MT-ND4, RPS5, STEAP1B, FTH1, EEF1B2, TMSB4X, TUBA1C, CXXC5, ZNF277, CHRM3, RPS24, RPL23A, RPL13A, RPS13, TMEM168, RPS12, RPL36, FXYD3, RPS2, NQO1, TMSB10, PPP3CA, NOP56, CSMD1, UQCRQ, RPL27, NASP, SOX9, MAL2, H3-3B, CEP290, CAMK2N1, NDUFA1, GAPDH, CTSE, KTN1, RPS3, RPS19, RPL34, S100A6, CLDN4, ARID4B, RPS8, ROCK1, RPS29, AZGP1, HSP90AA1, CYCS, RPL10, BOD1L1, S100A14, S100A11, RPL28, KRT18, FOS, PDZD2, UBC, SPINK5, RPS20, EIF2S2, RPL35A, RPL26, NFIA, GMDS, C19orf33, YBX1, CALM1, RAPGEF6, MYL12B, EIF1AX, MT-CO2, RPL31, NFKBIA, RPS16, PTMA, RPS14, RPL5, TSC22D1, SERPINA3, TMEM123, RPS21, RBM25, S100A10, COX7B, MT-ND2, CALM2, HSPA8, LGR4, NAP1L1, EIF4G3

Column: 41587_2024_2403_MOESM3_ESM.xlsx-TableS3_PDAC_validation_GEPs-Unnamed_7; 41587_2024_2403_MOESM3_ESM.xlsx-TableS5-selected_IL-4_signatures_vs_single-ligand_PDAC_IL-4_IL-13_GEP
Genes (106): ANXA4, CTSC, SHC4, CAPN2, CCL26, CDH26, TCN1, PMAIP1, USP54, CD44, PRSS3, PTPRN2, DUSP4, MELK, EHF, ASPH, CD74, ISG20, SLC28A3, TXNRD1, PTHLH, TNFRSF21, SEMA4B, ITGA6, PAM, HPGD, B2M, CD59, DUOXA2, GPR143, ITLN1, VSIG1, GPRIN3, ANXA13, PLEKHS1, PIGR, ARHGAP6, ACVR2A, RGCC, LRAT, KRT20, MT-CO2, PTPRE, COX7B, COXFA4, HSPA8, LIMA1, C4BPA, FXYD3, COXFA4L3, KTN1, TTC9, TNS4, CYCS, RAB31, SLC7A11, FAM110C, LBH, NDUFA1, KLF6, SLC39A8, AMIGO2, ITPRID2, TMEM163, PHLDB2, HSPH1, FCGBP, PHLDA1, TSPAN3, TM4SF1, HS3ST1, RETREG1, GCNT3, EGLN3, HIF1A, LRRC31, S100A6, ANXA1, LIFR, DYNLT3, TFF3, MUC4, DUOX2, KRT23, SLK, TSC22D1, MMP1, CD55, DCBLD2, SLC9A3, NEDD9, MT-ATP6, DPP4, ABHD2, MUC13, LIPH, TMEM154, TNIK, GPAT3, ANXA10, PMP22, ST3GAL4, DUOXA1, TCIM, VMP1, DUOX1
